Source: Rummagene, which extracts columns of genes from supplementary tables. Genes are given as human symbols even where the study used another organism, and not in the table's order.

Genes (12): IL32 APOA1 RELN KMO KITLG RPIA CD83 CDHR3 FLT4 CASP8 CTF1 TFRC
Column: jciinsight-9-178820-s032.xlsx-Fig_2B-Upregulated_proteins

Genes (33): PLAU ARSB IL10RB PKLR STAB1 STAC SCFD1 BIRC5 PON1 NDUFB11 CRYAA NEUROG3 IRF8 FAXDC2 CCNA1 ABCC6 KIF22 IFNL3 CCL2 FAM20A SH2B3 MYSM1 CLEC12A CCL24 CTCF NOS3 MCM6 FOXC2 MYORG GALNS PGM5 CAT ABCD4
Column: jciinsight-9-178820-s032.xlsx-Fig_2B-Unnamed_1

Genes (71): SLC22A16 LCAT CXCL13 MCEE MTHFD2 IL24 APOL1 HNF4A IL17RC MDM2 CLEC7A F11 FCGR2B DHFR LGALS9 FGL2 ST3GAL1 PCK2 HMOX1 CFP ACADVL PPIB BLOC1S3 IL20 PTH1R SHMT1 SLC6A14 BTC OXCT1 GLUL FETUB TSHR CCDC92 GBP1 ALDH5A1 TLR5 TPP1 DNAJC19 GPX3 AMT C5 DECR1 HMGCL ARTN HIBCH IGFALS GHRL CD320 C1GALT1C1 FCN3 MPO PHYH PIK3R1 WNT3A CTSK PPARG C2 ADAM17 CSF3R NDUFAF2 FCGR1A CNDP1 MEOX1 CLEC11A TCL1A TGFBR2 GCH1 MUC1 COA3 GNAS STAT1
Column: jciinsight-9-178820-s032.xlsx-Fig_2B-Unnamed_2

Genes (29): IL17F PCNA MET ISG15 RIGI TCN2 RTP4 OAS1 CXCL9 PECAM1 IFIT3 TNFRSF8 ICAM3 AURKB GRN PTPN2 C1QC IL12RB1 KYNU KIF3C CXCL10 NUCB1 TPO SMPD1 GNMT MRAS CCL8 HEXB MX1
Column: jciinsight-9-178820-s032.xlsx-Fig_2B-Unnamed_5

Genes (7): MMP14 SST SCARB1 IL10RA MYSM1 VCL CDCP1
Column: jciinsight-9-178820-s032.xlsx-Fig_2B-Downregulated

Genes (51): IKBKB LY86 NADK2 CPB2 IRF6 GCSH CYBRD1 ESRRA CASP10 VAV1 DEFB4A EIF5A PIK3R1 EIF4E CCL14 NRG1 HNRNPH1 OSMR MAEA LEPR CAP1 NEIL1 MECP2 CIB1 IKBKG PLEKHA1 AFP ELMO1 INSR NONO MUC16 STX6 MME EFNB1 PDGFB COMP NHERF1 BRAF NOTCH2 KPNA1 ILF2 SELE AK2 TNFRSF9 TOPBP1 TGFBR3 IL15 GNAI3 PYCARD ALB ALG2
Column: jciinsight-9-178820-s032.xlsx-Fig_2B-Unnamed_10

Genes (72): HSPH1 ANXA5 SH3KBP1 NCF1 TNFRSF11B HMGB2 IFNA1 CCL22 NPY TNXB GPNMB HDGF HNRNPA1 TBXAS1 SPINK5 UNC13A ST6GAL1 SOX10 ATG7 IL21R BDNF IL18 FGF23 CYLD CD209 CD2 RXRA HMBS PNPLA2 CCDC80 RPS20 COQ9 SPI1 FCER2 CDKN1B HSF1 RETN STX3 ANXA2 EHMT2 COL5A1 CR2 COL1A1 FAS SPR POLB ITCH HMG20A CD28 TYMS SCFD1 LAIR1 HNRNPA2B1 INA MBL2 MOG PTPN6 EPO ALPL KRAS SFRP4 KCTD7 GPD1 GAS7 IL4R RNASE3 QPCT ITGAM EMG1 CD36 NCF2 HK2
Column: jciinsight-9-178820-s032.xlsx-Fig_2B-Unnamed_11

Genes (50): NFKBIA CR1 CRABP2 PGM1 PDGFA NT5C2 LIFR AGA NUP98 IL20RA DAPK1 COL2A1 RAB27A IL1A PGAM2 PHOSPHO1 TPSAB1 IGF1R PARP1 CEL EIF4A1 EGLN1 CXADR COPS5 PLTP TYRP1 LYVE1 IGF1 CYCS MSN ANXA11 CXCL6 MAGI2 DAG1 IL21 NRP1 PSIP1 TARDBP S100A12 PDGFD APOH MIF NPPB TIMP2 RRAGC PSTPIP1 MPI TALDO1 MMP2 SEPTIN11
Column: jciinsight-9-178820-s032.xlsx-Fig_2B-Unnamed_14

Genes (1460): HP BPGM MMEL1 PCSK1 F9 APCDD1 IRAK4 MX1 EIF4E PRL VNN2 FKBP5 LCN2 CLEC7A BCL2L11 SPARC PACSIN2 NEUROG3 MASP1 MAPK1 ESRRA ZAP70 BTC CHMP2B GAS6 ACADL PEX26 IL10RB MMACHC IL32 GLRX5 HBEGF GLT8D1 IL5 FGF2 BGN KCNE3 CD68 CALD1 PLCG1 ST3GAL1 SLC25A1 LAIR1 HMGCS2 CFHR2 ALDOA THBS1 APOH IL10 VIM PSPH RHOA SCO1 ACADS PRNP CALCR HDAC8 ADSL TSC22D3 GAS7 GGH COL5A1 AGT CCL8 SIGLEC1 MUSK C1R ZBTB16 MAP2K6 IGFALS ODC1 FGL2 MMP2 VSIG4 TK2 NDUFV2 OLR1 CFP CCDC80 FGF23 CXCL2 HSPA6 TRIM5 MRE11 GNS MLN ANTXR2 PTK2 CTSK ACE UBE2E1 CDK2 RPL5 IL12B IL31 KIF3A TALDO1 PSMB10 CD7 CCL23 MUC16 A2M FGFR2 SCARB1 CEBPE MPI KLRC4 PSIP1 HERC5 CD59 SCFD1 CELF2 GSTT1 TMEM106B PSMA4 TNC CSF3R CTRC CREM RAB32 INS CARTPT SIRT2 CBLIF DHFR IRF3 STAP1 ACP3 GNMT ACAD8 TGFBR2 MFN1 POSTN PARP1 PSTPIP1 SEMA4A ATF6 IFIT2 CAP1 DKK1 ALPL LTF MAZ CPT1B AIMP1 IL17RC KDSR APP HMGCL TMPRSS15 FARS2 CASP8 FUT2 NGF IRF6 RGMB CR2 PDGFB PIR ALAD UNC13A PEX5 UBQLN4 HSPD1 CA9 PSME3 IFNA2 INPP5E GRPEL1 ITGAM ALG2 MYC PHF6 HOGA1 TAGLN LIF AK1 FOXO1 SELP PEX14 CD27 CXCL12 CDH1 CCL18 NDUFB10 GLUL TNFSF12 PDCD1 TLR3 INA PCK1 BCL2A1 FOXO3 LPIN1 SULT1A1 NPPB THRA TANK COMP MGAT5 CNTF IFNL3 ENTPD6 C5 MITF NECTIN1 IL19 SLC22A16 PSMB4 FGB ALDH3A1 CHL1 VASN SAT1 CALB2 CD36 GM2A HOXD4 CRYAA TFPI CXADR RPS6KA1 SNCA DNAJC19 NR4A1 LACC1 NPY IL16 MMP7 RB1 GALNS LPL LCK TNFAIP6 EFNB1 BCL2 STK4 TGFBI BLOC1S3 MEPE PRC1 CPE TGFB2 TPP1 CES1 PTPN6 CD40LG CFHR4 RBL2 IL7 VLDLR TGFB1 CDHR3 TKT PIP4K2A DAG1 TBCE CD69 UBD IL23R CD320 CTSD SOD3 ARL6 TGFBR3 FXYD2 PF4 GALE PDP1 PNKP COQ9 AKR1C2 BIRC5 MAPK3 ISG15 HPSE RFXAP STX3 CD226 SARS2 BCAT2 IL31RA RPSA PDLIM4 ACAN PYGL RPIA ARL11 TLR1 APOA4 C1QC BIRC2 SIRT3 ST6GALNAC5 TEK CBS NRP1 CTNNA1 NDUFB11 SERPINF1 ST6GAL1 IL17C TARDBP MBL2 DAPK1 LYVE1 ADA FCGR3A GATM HRAS FOXP3 FABP1 HMGB2 CD163 TAF15 IL20 PTHLH CD46 COL1A1 FAS SIGLEC6 TNFRSF13B ZFAND3 IFIH1 PFKFB3 TIMP2 CLIC1 CXCL8 ARHGDIB TNFSF11 GLA SELENBP1 CHKB CS SST IL15 CEBPA IFIT3 VCAM1 LAT ETNK1 VCP SAR1B SUOX AOC3 HYOU1 CD247 CD70 PCBD1 GCK ACAT1 PIM1 SGSH PSENEN PON1 NCR1 VEGFA AK2 GHRL CD80 LTBR LCT GORAB DLD MCAM C7 CD58 DTNBP1 FIS1 CD209 CD79A DPP10 IGFBP2 HK2 TAT G6PD DCN SUMF1 SIRT1 GAL IL2RB LY86 TFR2 ERCC1 PLOD2 PYCARD KYNU CNTN3 ITGB5 CRYBB2 IL5RA MCL1 ATG7 IL17A NUP98 POLH ID1 RXRA MTRFR NT5C2 HNRNPH1 TMEM70 RNASET2 MAP2K1 FCN3 GP1BB AUH ABHD5 PTPN2 MME GFPT1 YWHAH FANCL KLF4 EIF2AK4 CMIP EPHA4 PRKCA CSF3 EGF CTSH NFE2L2 CTLA4 LBP CTSS ILF2 VIP HNF1A TNXB NDUFAF1 CA2 ICAM1 DDX6 IGF1R MAT1A TNFRSF4 GFER IKBKG AKT2 EPO TIMP3 RRAGC CCL5 CCNA1 SH2D1A ITGB6 CDKN2C DES DDOST ITPA SNRPD3 ELMO1 ICAM3 IL1RN C6 BCL2L1 CXCL5 IGF1 PPIB CLEC1A NEFH TAPBP MUC1 VDR GHR F11 FUCA1 PSAP NR3C1 CPB2 ADAM17 GRB14 FMO3 HMGA1 PPARGC1A STAR IGLL1 OSMR AGXT IRF5 PPM1L FDX2 MGP RETN FLT3 AGA GLP1R SLC3A1 COL18A1 STAB1 VAPB GSTP1 GRHPR HIBCH IL18 NTF4 CLEC12A TNFRSF8 MLYCD COX5A TENM3 KPNA1 IL9 MICA CCT7 EWSR1 NUCB1 BCL6 XBP1 HDGF TNFSF10 DCC CFI GRN NFKBIA DARS2 GH1 MAGI2 NDUFB8 TREML1 MYZAP NHERF1 GYG2 PFN1 H6PD RGS1 FCGR2A IFNGR1 UPP1 AGER CLEC4D SETD2 FGF7 TNFRSF13C TLR5 PADI4 NARS2 RNASE3 C8G CCL20 HHEX SCARB2 F8 NDUFA2 BTK RAC2 IGF2 CHEK2 IL24 ATP2A3 SAA1 SMAD2 GTF2I CDH17 METRNL IL6ST MDM2 AZGP1 SOD2 RAB27A PLEK PGM5 GSTM1 CD86 PNPLA2 ETHE1 LONP1 CRLF2 PIPOX NFKBIE ALOX5 BAG3 CD3G CCL24 BLOC1S6 KCTD7 ITGA6 FAH TNFRSF10A PON2 STAC ADM FASN CXCL6 NR0B2 CD8A FBLN5 UNG BOLA3 HMBS PML HAMP ADCYAP1R1 F7 STX6 TCL1A ASNS CTNNB1 VCL PTGS2 HADH NOTCH2 NDUFS4 ADAMTS13 FGFR1 MYSM1 FAXDC2 GCDH EFEMP1 CLEC4G USF1 PRDX1 APOC3 CFLAR PRSS1 NDRG1 CFHR3 KDR IL4R IL2 UTS2 DDC CAVIN1 BMP6 VAV1 APOA1 IDO1 VPS26A BIRC3 KDM1A PAM CD2 PSME1 FCER2 IFNG HEPACAM FCGR3B OXT TWF1 KIF3C NTRK1 CST3 ENO3 CCN1 ROBO2 GPNMB TREM1 PSMA5 TACO1 APOA5 SMAD5 EDAR PHYH AMN PAX4 OGG1 IL10RA FBP2 FGF6 TNFSF14 ANXA11 IRF8 CASP3 FOXM1 TNFRSF1B IL1B PKM EMG1 PGF ALDH6A1 GCSH IL6R YARS2 ARSB SPARCL1 ECHS1 HYAL1 HSPA1A MAEA GBA1 DNM2 PDGFD CP IL4 ACP5 PCK2 ATG5 PRKAR1A PLA2G4A CXCL10 DEPP1 SMS MTHFD2 RUNX3 PCOLCE MPO IL2RA HSP90AA1 JUND GNAI3 BCHE PCSK9 MRAS TDO2 COMMD1 PSMD6 DDIT4 ABHD12 ANGPTL4 GCH1 HAPLN1 PNPO BTG1 FOSL2 RET ICOSLG MFGE8 FH PKLR MERTK GALNT3 ENG CFHR5 NEU1 STAT6 EZH2 ALK CBX7 IGFBP3 ACVR1 HJV PRSS2 GSK3B PRTN3 ATIC CYP3A4 CST1 PNP SDHAF1 CETP SGK1 STAMBP CTCF SMPD1 NID1 ASL NAMPT C1GALT1C1 GOT2 PRKAR2B ENO1 LYN CCL3 PTTG1 PDPK1 KMO NEIL1 PHOSPHO1 STAT1 DUSP4 NECTIN2 PTPRS CXCL1 SELPLG PPBP ACADVL PHEX CD274 PPARA KIF22 CASP10 APRT ANGPTL3 IL7R ARHGDIA PGLS SLAMF1 PFKM CDCP1 JAG2 ROBO3 PRDM1 RELB UBE2L3 TNIP1 IL22 CLEC4A HSPA5 TNFRSF1A B4GALT5 IL18R1 TSHR FCGR1A CD81 NDEL1 RPS6KB1 NQO1 IAPP ANXA3 SERPINA3 NFKB1 GCKR PSMA2 GSS RAB11B CFH IRF4 WNT10A CFHR1 GLUD1 CSF2RA CASK IL17F LRP2 VAMP7 LRP5 ACY1 BMPR1A NDUFAF5 DDIT3 MET SNAP25 S100A6 MVK HERPUD2 EPHX2 CXCL14 NADK2 CCL7 SRPK2 MCM6 PSMA6 LSP1 TNFRSF14 GAP43 AKR1C3 NAGLU NAGS PTH1R MALT1 CD28 RANGAP1 CD83 PDHX EIF5A CCL22 EDN1 ASPA CD244 SELE LDLR IL2RG SDC3 CD6 FCGR2B EIF4G1 PDGFRB CNDP1 PTS MANBA TIAM1 SMAD4 SPI1 CDKN2B GDI1 HMOX1 MIF CUBN SPINK5 DEF6 PTH KPNB1 GRK2 PRKCB CA3 TSLP RTP4 KHK CREBBP VEGFD TPSAB1 DLAT MMP10 HNF4A ALDH1A1 HK1 CA1 CAV3 BLK BRAF ARSA SERPING1 PLCG2 CCL11 SH3BGRL2 MEOX1 BTN3A2 SCO2 TINF2 MICB FBP1 HCLS1 BTD STAT5A TNFRSF21 IL21R PET117 TMPRSS6 SPN PPT1 JAK2 TNFRSF12A TLR2 PECAM1 HSPH1 TPP2 CAT LMNB1 RBP4 BMP2 DAO BACH2 DECR1 ANXA5 CTSC TPI1 HNRNPA1 TNNT2 FOXC2 CSK RPS20 FOXRED1 NCF1 MOCOS AMT MNX1 FERMT3 SQSTM1 KRT19 POR APPL1 ACADSB MRC1 PRKCQ CIB1 HSPA1L CD8B CSNK2A1 KIT NRSN1 AIFM1 NR1H4 TFAM FTCD DNM1L ERCC4 SOD1 ADGRE2 RNASEH1 BARD1 MAD2L2 HGF HPD GBP5 NFU1 HLA-G HES1 LDHB POLB ACADM CXCL9 APOE FCER1A CR1 NRG1 AURKB ACLY S100A8 TFF1 LOXL2 UQCRB RAP2A GDF5 YY1 HNMT DSG1 IL20RA KRAS GNE UBE2L6 CYCS EHMT2 FNDC4 EIF4A1 LIFR KRT7 HEXA AREG ITCH HGD LGALS9 SOX10 TSC2 CYBRD1 APOL1 CD3E PRDX3 UGT1A1 SMAD3 AHSG SUMO4 IL13 GC TPMT CDSN AQP4 GSN TNFRSF11B LDHA ABCD4 HLA-C DPP6 HNRNPA2B1 MMP1 OTC BNIP3 TXNDC5 RCAN1 APOC2 CISD2 LILRB1 TFRC ACP2 TG ARID1A IDUA CFB PHKA1 GNPTG PGM1 STAT3 STAT5B LEPR ARTN LAMTOR2 COASY INSR PRAME CD4 CCDC92 RRM2B IGFBP6 HMG20A NCF2 HEXIM1 TRH LMNB2 GNAS S100A12 FTO ADH1B IFNAR1 ARNT CCL17 TACSTD2 MMP14 TBXAS1 HSD17B4 SHC1 ANGPT1 ANXA2 QDPR PIK3CG CLN5 LCAT ALDH5A1 SFRP4 REN ETS2 CSF2 WWOX RIGI IKBKB PTPN1 ETFA PLEKHA1 MGMT TLR4 ABCC6 CX3CL1 GLB1 CYB5A NRAS PROS1 CD5 ACHE GSR MAPT CYP2C19 MGA NOS3 CYLD GZMB IVD SYK HSD11B1 NTRK2 STIM1 PLAT TMPO COL2A1 AKT1 BATF3 MRAP ARG2 CHD7 VAV3 KIAA0319L TXNIP IFNB1 SKP2 GPX3 CD55 IL12RB1 PSG5 DEFB4A WNT3A ADAMTSL2 SPINK1 FASLG RNF43 TPO UBE2T TNF ANG CTF1 OXCT1 QPCT CUL1 CEL LILRB5 FCN2 PPARG KCTD15 PIK3R1 LILRA5 FCRL3 HLA-DQA2 SHBG CLEC11A BLNK CTNNA3 FOLR1 DAPP1 SLC14A1 CRABP2 TYRP1 TIMP1 PGK1 FOXP1 WAS CCL19 SERPINE1 SPR BMP4 CA4 PIP C9 THBS2 TCN2 PLAU TFPI2 PLAUR IL6 TIMD4 GAPDH CHIT1 HBB GPHN PUS1 CCL21 AGRP PARK7 MSH2 FAM20A KMT2C KL DPYS IL1A GZMA COPB2 NOTCH1 ASRGL1 C3 IFNLR1 CRP EREG FXN PDGFA ANGPT2 RELN HSPA9 ACAT2 CD14 ITLN1 DBT KDM4C UROD FBL HCK BGLAP CTH CD44 PVR CCL3L1 LDLRAP1 SNAI2 JUN AKR1D1 ADA2 CCL2 ALDH2 FYN HSP90AB1 PHGDH MAD1L1 IFNA1 ALDH1B1 FANCF WNT7A C1S KIR3DL1 EIF3B CNTNAP2 TNFSF4 KMT2D CLU CHCHD10 CCL14 RAD51C PSMB9 LEP SIAE NCAM1 SLC6A14 CAMK2A MGAT2 HPRT1 ASAH2 TAC1 NPM1 COPS5 OSM TP53 FLT4 HAVCR2 FGF19 PRDX5 OCLN SPP1 SERPINA7 GPD1 SDHB PC HSF1 PSMC3 SH3KBP1 CHST3 MFAP5 MRAP2 PPP1R9B TBK1 SDHAF2 LTA MMP12 CDC42 BMF NSDHL CCT5 UNC93B1 PDGFRA RAC1 PRKCD HSPB1 BCL10 TOPBP1 UPB1 COX4I2 PGAM2 CSF1 LILRA4 TNFAIP8 COG8 CXCL13 EIF4EBP1 APOA2 IMMP2L MCEE FBLIM1 PMM2 KITLG SURF1 LTB4R MMP3 PTPRJ RANBP1 B4GALT1 IDS PLTP MYORG HTR2A PYY PTEN RAN MACO1 IL1R1 XRCC4 CDKN1A ECE1 ABL1 ERBB4 DEFA5 UROS OAS1 GALK1 B3GNT2 APOB HPX ARG1 HLF PCNA TNFAIP3 IL17RA NHEJ1 OASL GP1BA PLA2G7 TNFRSF9 PDE4D HMGCR GPC6 DPP4 XDH MOG NDUFAF2 TYMS GPX1 COL3A1 AFP MMADHC ME1 UBQLN2 BDNF XRCC1 UMOD PCSK2 OCRL SERPINA5 AHCY ASAH1 TGM2 CAV2 LYZ CFTR TNFRSF18 MECP2 CDKN1B RAB21 BSG PPM1B RAB7B C2 HMGB1 CXCL11 PRKG1 SH2B3 TYK2 PDHB GBP1 TNFRSF11A MAPK8 CD79B CCN2 RFX5 MSN SELL ALB ST6GALNAC2 NUTF2 DCXR PRDX4 NTF3 MMP9 RARRES2 ALDOB IDH1 CYBC1 NONO TF ISCU ACOX1 KIF23 IL13RA1 TIRAP CELA2A NDUFAF3 PRPS1 TREM2 DERL1 IL33R NT5E FGF5 LGALS1 SEPTIN11 SHMT1 ADIPOQ A4GALT FGFR3 CLTC FIG4 HEXB NEGR1 TGM1 GCG TRAF1 SAMHD1 SPINT2 ADGRG1 CPOX PYCR1 SET GMPR TFF3 B2M MYB PMS2 ATF3 GAA SERPINA1 FETUB TPM4 P4HB IL21 CTSA GDNF EGLN1 COA3 NCR3 CPN1 GUSB MMAB PIEZO1 IL1R2 PENK GFAP RAG1 SERAC1 CFD CARD9 RAD51
Column: jciinsight-9-178820-s032.xlsx-Fig_2C-Unnamed_0; jciinsight-9-178820-s032.xlsx-Fig_3D-Unnamed_0

Genes (1461): CRLF2 CALCR ACAT2 AGRP BDNF CCL22 TMEM106B IDUA BTN3A2 RPS20 CD27 B3GNT2 ALAD KRT7 MCM6 GAS7 NSDHL CLIC1 IGF1 PSTPIP1 LACC1 NOTCH1 ANGPT1 COG8 PRDX5 DBT CD226 TPMT HMGA1 IL4 PGAM2 ITLN1 IGFBP2 VEGFA EFEMP1 TPP2 OASL CD3G IL31 IL6R KIF23 CPN1 HSP90AB1 ACP3 GZMA CYBC1 SAR1B NEFH CISD2 F8 SELE PCSK9 IDH1 RAD51C HLA-G CD247 ASL ALDH3A1 PRDX1 UROS TNXB GH1 MLN OSMR GALE CHCHD10 VNN2 IL20 CNTN3 ACAD8 EIF2AK4 KMO NRG1 GM2A BMPR1A MITF CYB5A SERPINF1 OSM ANG LRP5 PRKCA TFRC FERMT3 FUCA1 FCRL3 SPARCL1 HPX BARD1 TNF LAMTOR2 ADGRE2 GLUL ATG5 ACADL EIF4A1 IL2RA PSMD6 IL17RA ANTXR2 NRAS AURKB FLT3 MMP7 PSMA5 PDHB UGT1A1 HNMT CHEK2 GDI1 FCGR2A IL32 MDM2 PSMB10 NEGR1 STAT5B HAPLN1 HRAS PRPS1 ANGPTL3 TMPRSS15 CD68 AKR1C2 SELL BCL6 STAR ABCC6 PPM1L QDPR DHFR XRCC1 HDAC8 BATF3 TNFAIP6 SELPLG SERPING1 OTC ACE CLEC11A UBE2L6 NUTF2 EHMT2 CA4 ATF3 DECR1 TNFSF10 PTH1R PSMC3 VSIG4 A2M OCRL FCGR3B ALPL RAB7B GC UTS2 IFNAR1 ABCD4 CD7 TDO2 PON1 PDGFB APOH ALB NDUFAF3 CCL18 ANGPT2 FGF5 KITLG IFIT3 HSPH1 PTS INA IL12RB1 NUCB1 PVR AFP POR IL18 ACAT1 FCGR2B CPT1B CA2 RET ROBO2 ODC1 MEPE ABHD12 CFHR1 PPARG SH2B3 AHSG HYOU1 SERPINA3 IL10RA SCARB1 TLR3 CD8B IL9 FDX2 UNG BLOC1S6 CTSK CFHR3 CTF1 PTPRJ NEU1 SH2D1A PPM1B MAT1A PDPK1 LSP1 MPI PTH IDS FYN CD6 PNPLA2 OAS1 PLTP TNFRSF1B FOXP1 ECHS1 CNTNAP2 PSENEN TREML1 DLD ZBTB16 FMO3 PAX4 PSG5 MAPT NECTIN2 ARL6 LILRA4 COX4I2 PECAM1 CTLA4 DARS2 LDLR TNFSF14 CXCL11 PTEN POSTN IL5 PCK1 GSK3B TNFRSF11A OCLN SMAD4 DTNBP1 MUC1 GAA THBS2 MYZAP RELN SPINK5 STAT5A CUL1 GLUD1 BACH2 DEFB4A IFNL3 UBQLN4 NAMPT SDHB PNPO DCN CTNNB1 UMOD MOCOS ASRGL1 CCL5 CCL21 NRSN1 LAIR1 MET SNRPD3 FGF6 CEBPA IL6 GATM MRC1 SMAD5 RNF43 CAVIN1 FNDC4 LTBR CREBBP BIRC2 LTA RRM2B ACADSB EREG IFNA1 FANCF PSME3 PHOSPHO1 KIR3DL1 IL17RC GCG NGF CHL1 ADA2 ZAP70 TACSTD2 MCL1 GAPDH GGH PTHLH FGFR3 PFN1 CAMK2A PRNP ACP5 PYGL BCL2L1 CTNNA1 CP STX6 MMP10 CCT7 TNFRSF1A TARDBP IFNA2 SPR OLR1 SCO2 MME AQP4 NDRG1 PON2 LILRB1 FH SIRT2 EIF4EBP1 GRK2 PLCG1 OXT DDIT3 RPIA SH3BGRL2 PPIB PDLIM4 PDGFRA CD320 ATG7 RB1 KDSR PCBD1 KMT2C GSTT1 FOXRED1 GCDH IGF1R EPO HCK JUND MGAT2 IL13RA1 FABP1 YWHAH ARSA BCAT2 HMOX1 TSC2 CYBRD1 ITGAM PUS1 BTC CNTF SOD3 KIT SAA1 PEX5 IRF5 CUBN CST3 IRF3 FOXC2 SERAC1 SAT1 ETHE1 KIF3A GSS PF4 CHIT1 ADAMTSL2 TGFB1 SPINK1 SGSH APOE AIMP1 PML TPI1 EIF4E ADH1B ASAH1 MRE11 MSH2 TWF1 COMMD1 BMP6 GHRL TNFSF12 SIRT1 SKP2 GALNT3 TNFRSF10A BMP2 RAC2 CCL23 CPE RRAGC NFKB1 SNAP25 RPS6KA1 DAPK1 LTB4R ADGRG1 CASK KYNU CDC42 PIK3R1 TFAM CD55 BRAF NFE2L2 MTRFR RBP4 HDGF TNFRSF18 TRAF1 PRL FAS DES NONO BMF SMPD1 TBK1 APOA5 CD2 TAF15 CD3E PCNA ICOSLG BTK NDUFAF2 IL2RG GAP43 IKBKB SULT1A1 COL3A1 CLEC4A GZMB NPM1 IGFBP6 EIF5A PFKM FGF7 AOC3 UNC13A MAEA PLEKHA1 NFKBIA TIMP2 ALDH5A1 TGM1 USF1 RPL5 PRKCB COL2A1 SARS2 PGLS TG ANXA2 CLEC7A DAO GBP5 BLNK NT5C2 CSF3 LYZ GCSH DDOST IRF8 AK2 MX1 COL1A1 STAT3 PSPH TNFSF4 HSD11B1 YY1 PIK3CG ICAM3 INSR BCHE SLC14A1 CSF3R RAB21 IL7 LY86 NPY CD44 CIB1 CDCP1 ADSL PIM1 LMNB2 SLC22A16 RELB GNAI3 NDUFAF1 LDHA CBS FGF23 NTRK1 CR2 LONP1 NDUFS4 CELF2 CBLIF HPD CD209 SIGLEC6 MGA VDR TRH IFNLR1 GPD1 TFF3 PACSIN2 TMPO TALDO1 AZGP1 PLEK IL1RN RFX5 SURF1 TAT CD5 C1S STX3 ATIC CXCL6 CDHR3 DNM1L S100A6 IRF4 PMS2 TYRP1 CD40LG CXCL9 ILF2 TNFRSF13B CXCL1 LGALS1 TNC CX3CL1 GUSB JAK2 PNKP FETUB C8G CFP PMM2 PPBP SHMT1 NFKBIE ST6GALNAC2 BSG RXRA LCT CALB2 IL18R1 SETD2 ASPA FCER1A SNCA CD86 PIEZO1 WAS LPL HMGB2 PNP HERPUD2 CSF1 IGLL1 SGK1 AGXT CASP10 IL2RB H6PD PDGFD MANBA G6PD CTRC ISG15 DAPP1 PLAU CDSN UNC93B1 KCTD15 RUNX3 SH3KBP1 GDF5 FCGR3A ACHE IGFBP3 AMN FIS1 LBP IVD APOC2 CCL17 FXN HSPD1 TPSAB1 SLAMF1 AGT TPO PHF6 CAP1 PRDX4 SIGLEC1 COASY PHEX FUT2 NDUFB8 PRTN3 NOTCH2 CD4 MMACHC IDO1 ITPA EMG1 IL17C GDNF CCL19 INS CHD7 SUMO4 ESRRA PTPN1 SCARB2 TIAM1 MCEE B4GALT5 IL23R DDIT4 PSME1 MALT1 ABHD5 CAV3 CFI MERTK LCAT MYORG HMG20A ETFA CELA2A SDHAF1 PRC1 MUC16 CSNK2A1 NQO1 GSR GTF2I CA1 RNASEH1 CLEC4D TLR1 STAT6 IL1A FTO BCL2A1 PET117 PLOD2 PSIP1 CD80 CCDC92 STAMBP HSP90AA1 NHEJ1 ANXA11 HNRNPA1 ADA CTSC MLYCD PPARGC1A MAGI2 PGK1 ASNS CD83 VAPB PEX26 VIP HLF EIF4G1 EFNB1 HTR2A HP RANBP1 MICA VLDLR PLA2G7 MASP1 PEX14 PTPN2 RAB27A CETP CDK2 EGF HMGB1 BIRC5 ARNT MIF CXADR PRKCD SOX10 TBCE HSPA1A ACP2 CCT5 AMT PTK2 CD14 HK1 HES1 C1QC LIF CD70 CSF2 IRF6 TIMP1 GRPEL1 BTD BGLAP FASLG S100A8 PROS1 F9 RANGAP1 SPINT2 TIMP3 IL1B KMT2D STAT1 CDKN1A GNPTG SOD2 MVK LDHB CTSA FGF2 CD36 CFH IMMP2L IL10 CXCL8 KIF22 CREM CD79A CES1 PGM1 LEP LDLRAP1 SMS NEUROG3 HSPA5 RAP2A STK4 RTP4 SLC3A1 APOA2 CD58 GSN PHGDH CRABP2 ITGA6 BAG3 IAPP FCGR1A RNASE3 CD163 SMAD3 HSPA1L ALDH1A1 TPP1 UBQLN2 SERPINA7 GLP1R GALK1 TBXAS1 PTGS2 C6 SPI1 NUP98 GPNMB POLB ERCC4 IL21R CRYBB2 PSMA6 ITGB5 CA3 SPN GPX1 SHC1 MGP FCN3 ST6GALNAC5 GP1BB ID1 CYP3A4 ITCH REN RNASET2 TLR5 IL2 ACLY TANK UROD HPSE CD244 SHBG NR0B2 DDX6 TCN2 PCOLCE NR4A1 MMP3 KIF3C MRAP NPPB CR1 HMGCS2 BLK GOT2 ABL1 CCN1 SYK MNX1 TFR2 MCAM KHK MACO1 PKLR PAM ATP2A3 PDCD1 VCL NDEL1 PCK2 IL17F LIFR GCK MAPK3 PCSK1 ANXA5 CXCL10 BCL10 PSMB9 GFPT1 MYC HHEX TNFRSF9 GSTM1 ZFAND3 CTNNA3 ECE1 MAP2K1 APOA1 TNFSF11 PSAP LOXL2 NTF3 CTSD PLA2G4A YARS2 GLT8D1 TNFRSF8 UBE2L3 IL33R TREM2 GLB1 NADK2 DUSP4 LTF DERL1 CYLD HNRNPA2B1 AUH CS ROBO3 ARHGDIA HLA-DQA2 HK2 PIR WWOX FAH PIP SCO1 SDHAF2 ACADS TIRAP HSD17B4 VASN CHMP2B CCL3L1 PDHX ENTPD6 PLAT IGFALS ERBB4 IL1R1 NCF2 CEL CARTPT FBLIM1 CASP8 IL4R EPHA4 KCNE3 CXCL12 CARD9 MPO CFB PDGFA PGF NARS2 ARHGDIB IL10RB GRN CRP SUMF1 RPSA C1R TNNT2 SUOX DCC PYCARD PYY CD69 CD46 RAB11B ITGB2 HMBS SDC3 ARTN GLA TGFB2 SST CLEC4G NR3C1 BCL2 UBD ALDH1B1 FOLR1 KLF4 SMAD2 COPS5 SET TMEM70 CCL8 TGFBR2 DCXR ST6GAL1 MAD2L2 APOC3 NHERF1 TIMD4 ALDOA KRT19 WNT10A GMPR BIRC3 PARP1 CCL20 S100A12 CCL2 COMP KIAA0319L NOS3 NCF1 PPT1 PRSS1 FOXM1 VEGFD APOA4 TOPBP1 RAN PGM5 NDUFB11 IL7R CCL7 CCN2 AKT2 PHKA1 ALK TREM1 TAGLN MGMT CD79B TNFRSF11B IL1R2 TSC22D3 TGFBI KL GAL CLEC1A PIP4K2A HBEGF HOGA1 FCN2 FBLN5 AHCY BLOC1S3 FGF19 TAPBP RIGI GFAP UBE2E1 FGL2 TNIP1 AGER APOL1 CDH1 AK1 VPS26A GSTP1 IL20RA UPP1 ALOX5 UPB1 MUSK TFPI2 CFLAR ENG IL24 CRYAA GNMT IL13 TNFRSF4 VIM CFD CFHR2 HEPACAM GNS TXNIP CXCL5 SEMA4A STIM1 ACY1 FBP1 PHYH MRAP2 LILRB5 C7 NDUFV2 CYP2C19 CCL3 KDM4C FLT4 ACVR1 SPP1 SLC25A1 PRKCQ THRA NCR1 TRIM5 NTF4 ME1 GALNS ACAN ATF6 NR1H4 MMP12 PCSK2 IL5RA CEBPE DAG1 VCAM1 MMEL1 KPNB1 NID1 C1GALT1C1 ACADM RAG1 CXCL14 HAVCR2 RGS1 MAZ LCN2 CPOX MMP2 PARK7 ACOX1 OXCT1 AIFM1 MRAS WNT7A C2 NAGLU IL15 SERPINA1 METRNL SIRT3 FOXO1 HNF4A PRKAR1A APCDD1 STAC ADAMTS13 FANCL ERCC1 LEPR SELP VAV3 APPL1 RGMB KPNA1 MAPK8 TLR2 MFN1 PSMA4 DKK1 CTH CLTC MMAB GFER SERPINE1 LCK IL31RA HSPA9 MSN RAB32 TNFAIP3 FOSL2 NAGS CLU CXCL13 INPP5E NDUFAF5 NT5E BMP4 TXNDC5 SELENBP1 THBS1 GPC6 LYN IL12B RPS6KB1 HLA-C B4GALT1 DEF6 HSPB1 DNM2 RAD51 COPB2 MYSM1 FTCD PRDX3 ALG2 CD274 ENO1 GORAB HEXIM1 FARS2 PIPOX XBP1 AKR1D1 AKT1 PLCG2 DNAJC19 ETNK1 PENK ADM CLEC12A CHST3 FASN JAG2 GRHPR RETN SCFD1 HNRNPH1 HMGCR FBP2 QPCT SERPINA5 HEXA IKBKG JUN TEK CD81 TGFBR3 FGFR2 NFU1 TSLP ALDH6A1 PRDM1 PADI4 C3 COL5A1 AKR1C3 MMP9 STAB1 DLAT NEIL1 HEXB ADIPOQ PSMA2 LRP2 TNFAIP8 ADCYAP1R1 IL22 COQ9 TINF2 APRT MFAP5 MAD1L1 CTSS CDKN2C MYB GCH1 BPGM GPHN EGLN1 CAT CSK CFHR4 CTSH XRCC4 PLAUR ST3GAL1 PDP1 KDR IFIT2 LGALS9 CTCF CA9 APP C9 CD8A FAXDC2 RARRES2 DPP10 CALD1 HADH CYCS HCLS1 TSHR WNT3A TNFRSF21 MOG SNAI2 SPARC LPIN1 MMADHC HERC5 ALDOB FIG4 ASAH2 BCL2L11 SRPK2 TFPI IFNB1 BGN VCP CCNA1 HSF1 RFXAP CCL14 HIBCH GHR B2M EIF3B CXCL2 AGA ARID1A TPM4 CDKN1B IFIH1 OGG1 IL21 FOXO3 SLC6A14 HGD PKM IL16 MEOX1 CD28 PRAME CDKN2B CCDC80 BNIP3 GYG2 FCER2 PPARA GNE AREG TNFRSF14 ADAM17 FXYD2 HMGCL CFHR5 PSMB4 PRKAR2B CAV2 HSPA6 BTG1 IGF2 ARG1 MTHFD2 LMNB1 EPHX2 ANGPTL4 KDM1A FGFR1 PFKFB3 SEPTIN11 PC COX5A TYMS TGM2 ARG2 VAV1 NTRK2 GP1BA COA3 MAP2K6 RAC1 TNFRSF12A DEPP1 TYK2 GBP1 ITGB6 APOB CFTR NRP1 ETS2 HNF1A TF CNDP1 EDAR NDUFB10 MAPK1 XDH SOD1 IRAK4 CCL11 UQCRB HAMP IL6ST TKT ICAM1 ARSB TENM3 FGB FOXP3 TFF1 TCL1A DSG1 PRSS2 MECP2 NCR3 GBA1 PDGFRB ARL11 IFNG TAC1 PTPN6 P4HB GNAS KRAS ISCU TLR4 POLH DPYS F7 DDC CPB2 IFNGR1 HYAL1 ACADVL RCAN1 PYCR1 NECTIN1 MFGE8 TK2 F11 MMP14 HBB KLRC4 PPP1R9B HPRT1 CBX7 DPP4 EDN1 SAMHD1 CST1 HOXD4 EWSR1 STAP1 IL17A ENO3 PRKG1 GAS6 PDE4D EZH2 DEFA5 CLN5 COL18A1 NCAM1 TNFRSF13C VAMP7 IL19 GPX3 CASP3 ANXA3 CMIP GLRX5 C5 SIAE HGF NDUFA2 DPP6 GRB14 LILRA5 MGAT5 KCTD7 TACO1 PTTG1 RHOA ELMO1 FBL CDH17 HJV TP53 GCKR SQSTM1 BOLA3 UBE2T TMPRSS6 CCL24 ALDH2 MICB LYVE1 LAT PTPRS FKBP5 MMP1 RBL2 CD59 CSF2RA A4GALT SFRP4 FAM20A CHKB MBL2
Column: jciinsight-9-178820-s032.xlsx-Fig_3A-Unnamed_0

Genes (73): PTPN6 HMG20A EPO TKT ATG7 ANXA11 STX3 PIK3R1 GPD1 DAPK1 AFP PGAM2 MAGI2 ARHGDIB IKBKB IL5RA KCTD7 IL23R ST6GAL1 HNRNPA2B1 SEPTIN11 NFKB1 SUMO4 SOX10 DDIT3 HBEGF EIF5A TNIP1 FBLIM1 PLTP HDGF IL18 COQ9 CD79A CR2 CIB1 CEL PTS PPBP IL21R IFNA1 NCF1 KRAS HSPH1 S100A12 PNKP IL17RC MYSM1 PDGFD DAG1 FCER2 IRF6 CYLD SCFD1 RANGAP1 VAV1 NT5C2 CXCL6 TYRP1 HK2 MEOX1 CD247 TALDO1 COPS5 LDHA SFRP4 PDGFA BDNF TPSAB1 MSN CCL22 HNRNPA1 TIMD4
Column: jciinsight-9-178820-s032.xlsx-Fig_4B-Downregulated_proteins

Genes (56): QPCT ROBO2 INSR ANXA2 SOD3 CNTNAP2 THBS2 RNASE3 RNF43 FIG4 CD28 NPPB AGER ITGAM ANXA5 NRG1 RAB27A NEU1 ALDH3A1 CD36 NCF2 MBL2 MRC1 PEX5 AMN HERPUD2 TBXAS1 SPR TYMS TNFRSF11B ACP2 GPNMB COL2A1 UNC13A VAPB POLB COL1A1 COL5A1 HCK RPS20 RRAGC CCL11 ACHE FAS IL1A IL4R RETN EHMT2 IL20RA IGF1R LSP1 SH2D1A PHF6 CD2 CRABP2 ST6GALNAC5
Column: jciinsight-9-178820-s032.xlsx-Fig_4B-Unnamed_1

Genes (30): CD68 TIMP2 EIF4A1 MPI LAIR1 AUH EGLN1 GAS7 CCDC80 MMP2 PARP1 IL21 PSIP1 LIFR PGM1 RXRA SH3KBP1 NPY IGF1 APOH NUP98 CXADR NRP1 CR1 HMGB2 LYVE1 TARDBP PHOSPHO1 TNXB MIF
Column: jciinsight-9-178820-s032.xlsx-Fig_4B-Unnamed_2

Genes (33): KYNU CARTPT CXCL9 TPO PTH1R PHYH TMEM70 TSHR CNDP1 CXCL13 IL12RB1 TFF1 TNFSF12 GPX3 NFKBIE CPOX CXCL8 IL10 GBP1 TCN2 PSMA2 FETUB MUC1 MRAS BLOC1S3 ST3GAL1 NEUROG3 KIF3C TNFRSF11A FCGR2B GNMT MPO CLEC11A
Column: jciinsight-9-178820-s032.xlsx-Fig_4B-Upregulated_proteins; jciinsight-9-178820-s032.xlsx-Fig_4C-Unnamed_0

Genes (53): IDH1 COX5A TPP1 PPIB RAB11B ACADVL IVD SARS2 BTC DECR1 DNAJC19 LACC1 EIF4EBP1 C2 TFAM KIF23 CD320 BOLA3 GHRL WNT3A ACAT2 IL20 SHMT1 CFP ISCU IRF8 PLA2G4A CTSK NID1 TNFRSF13B PPARG IL24 MX1 OXCT1 HMOX1 NADK2 PSME1 LCAT HIBCH PCNA STAT1 IGFALS ADAM17 DHFR RAB32 NFU1 GLUL CCDC92 TSC2 ALDH5A1 MTHFD2 NDUFAF2 EREG
Column: jciinsight-9-178820-s032.xlsx-Fig_4B-Unnamed_5

Genes (22): LGALS9 FGL2 RIGI NUCB1 HEXB MGAT2 SLC22A16 ISG15 GZMB IFIT3 CCL8 CXCL10 C1QC OAS1 ARTN TNFRSF8 RTP4 SMPD1 PECAM1 GRN ICAM3 C1GALT1C1
Column: jciinsight-9-178820-s032.xlsx-Fig_4B-Unnamed_6

Genes (11): TNFRSF11B COL1A1 IL6 PTH1R IL17F TNF COL17A1 ALPL CCL2 IL17A TNFSF11
Column: jciinsight-9-178820-s032.xlsx-Fig_5C-Unnamed_1

Genes (105): FETUB RIGI ARTN HMOX1 IL20 LCAT MX1 HMGCL BTC C1GALT1C1 COA3 TSHR CTSK GNMT CFP IL12RB1 HEXB CXCL10 CCL8 GPX3 GBP1 ISG15 MTHFD2 KIF3C CLEC7A DHFR CCDC92 IL17F C1QC PHYH WNT3A CXCL9 AMT GNAS CXCL13 SLC6A14 PCK2 CNDP1 TCL1A PTPN2 OXCT1 IL17RC MCEE IFIT3 TCN2 STAT1 HIBCH GHRL CLN5 FCGR2B MDM2 IGFALS SMPD1 TPO MRAS PECAM1 ACADVL PIK3R1 ICAM3 NDUFAF2 PTH1R PPIB HNF4A MUC1 GLUL APOL1 MPO C5 GCH1 MALT1 CPOX AURKB DNAJC19 PPARG TGFBR2 SHMT1 ADAM17 FCN3 LGALS9 C2 DECR1 ST3GAL1 SLC22A16 TLR5 GRN RTP4 NUCB1 MEOX1 GZMB F11 CLEC11A CSF3R FGL2 CD320 PCNA ALDH5A1 BLOC1S3 IL24 MET FCGR1A MGAT2 OAS1 TNFRSF8 KYNU TPP1
Column: jciinsight-9-178820-s032.xlsx-Fig_S1A-Unnamed_0

Paper: PMC11665583
